Paper: PMC6283304
Gene lists read by software from the paper's tables and supplementary files (Rummagene). Names were converted to human gene symbols, whatever the organism studied; row order is not kept.

Column: 135740_0_supp_70428_p3qpd5.xlsx-Table_S3-Unnamed_22
Caption: Fig. S3
Genes (1068): AASDHPPT, AATF, ABCB1, ABCB9, ABCC1, ABCC3, ABCD4, ABCE1, ABCF2, ABHD2, ABI2, ACACA, ACOX3, ACOXL, ACSL1, ACSL3, ACTG1, ACTR10, ACTR2, ACTR3, ACY1, ADAM17, ADAMTS6, ADH5, ADSS2, AFF4, AFG2A, AFG2B, AGL, AGO1, AGO2, AHNAK, AIMP2, AKAP12, AKR7A2, ALAS1, ALCAM, ALDH2, ALDOA, ALOX5, ANAPC1, ANKFY1, ANKIB1, ANKLE2, ANKRD52, ANP32E, ANXA2, ANXA6, AP1AR, AP1G2, AP2B1, AP2M1, AP3S2, AP4B1, AP5B1, APEH, APH1B, APLP2, APPBP2, ARAP3, ARC, ARHGEF40, ARL6IP1, ARMC6, ARPC1B, ARPC2, ASCC3, ASF1B, ASNS, ASPSCR1, ATAD2, ATF4, ATF6B, ATP13A3, ATP1A1, ATP1B1, ATP1B3, ATP5F1A, ATP5F1B, ATP5PB, ATP6V0A2, ATP6V0D1, ATP9A, AUP1, AURKB, AZIN1, BAG1, BAG2, BAG6, BAIAP2, BAMBI, BCAS2, BCAT2, BET1L, BEX4, BHLHE40, BIN3, BIRC2, BMPR2, BMS1, BRAT1, BRCC3, BRIP1, BSG, BTBD1, BTF3, BTN2A2, BYSL, CACYBP, CAD, CALCOCO2, CAPN1, CAPN15, CAPN2, CAPRIN1, CAPZA1, CARD10, CAV1, CBX1, CCAR2, CCDC138, CCDC14, CCDC50, CCNA2, CCNB1, CCNB2, CCNI, CCT2, CCT3, CCT4, CCT5, CCT6A, CCT8, CCZ1, CD274, CD44, CD46, CD83, CDC20, CDC25A, CDC34, CDK1, CDK10, CDK11A, CDK11B, CDK4, CDK5RAP2, CDK6, CEBPZ, CEP192, CEP78, CEP85, CERS6, CFL1, CFLAR, CHD4, CHMP4B, CHPF, CIP2A, CLCC1, CLINT1, CLP1, CLPTM1L, CLTA, CLTC, CMAS, CNN3, CNOT8, CNP, COG1, COL1A1, COL6A1, COMMD4, COPA, COX4I1, COX7A2, CPE, CPNE1, CPNE3, CPSF3, CRABP2, CRTAP, CRY2, CSNK2A2, CSNK2B, CSTF1, CSTPP1, CTH, CTNNA1, CTNNB1, CTNND1, CTPS1, CTSL, CUL4A, CUL7, CYP4F11, DALRD3, DAZAP1, DAZAP2, DCAF5, DCAF8, DCAF8L1, DCP1B, DCTN2, DCTN3, DDB2, DDIT4, DDX17, DDX18, DDX20, DDX39B, DDX43, DDX5, DGKA, DGKD, DHCR24, DHFR, DHODH, DKC1, DLST, DNA2, DNAAF10, DNAAF5, DNAJA1, DNAJA2, DNAJB2, DNAJB9, DNPEP, DNTTIP2, DOCK6, DPH2, DPP3, DPP9, DTL, DTX3L, DUSP14, DUSP16, DYNC1H1, DYNLT1, EBNA1BP2, ECD, ECPAS, EEF1D, EEF2, EGLN3, EIF3A, EIF3B, EIF3C, EIF3E, EIF3F, EIF3H, EIF3I, EIF3L, EIF4A1, EIF4A2, ELK3, ELOC, ELOVL5, ELP2, ELP3, EMC8, ENC1, ENO1, EP400, EPG5, EPS15, EPS15L1, ERBB2, ERBIN, ERGIC3, ERMP1, ESF1, ESPL1, ETS1, EXOSC10, EXT2, EZHIP, F2R, FADS1, FADS2, FADS3, FAF1, FAF2, FAM111A, FAM199X, FAM234A, FANCA, FANCD2, FANCG, FANCI, FARSA, FAS, FASN, FBRS, FBXL18, FBXO32, FBXW5, FERRY3, FHL2, FLII, FLNA, FLNC, FRYL, FTL, FTO, FTSJ3, FUBP1, FUBP3, FUNDC2, G6PD, GABARAP, GABRB3, GANAB, GAPVD1, GCN1, GDAP2, GDI2, GEN1, GFPT2, GGA1, GGA3, GIGYF1, GLE1, GLRB, GLT8D1, GLUD1, GM2A, GNAS, GNG12, GNL3, GNL3L, GNPDA1, GOLGA7, GORASP1, GOT2, GPAT4, GPI, GPN1, GPRC5C, GPX8, GSDMD, GSTO1, GTF2H4, GTF3C2, GTF3C4, GUCD1, GYS1, H1-4, H2AC14, H2AX, H2BC21, HACL1, HARS1, HEATR1, HECTD3, HELZ2, HERC4, HGS, HIF1AN, HIPK3, HK2, HLA-A, HLA-B, HLTF, HMCES, HMGB1, HMGCR, HMOX1, HNRNPA2B1, HNRNPD, HNRNPDL, HNRNPH1, HNRNPH3, HNRNPK, HNRNPL, HNRNPU, HPRT1, HSD17B7, HSF2BP, HSP90AA1, HSP90AB1, HSP90B1, HSPA1A, HSPA4, HSPA6, HSPA8, HSPH1, HUNK, HUWE1, ID1, IDH3A, IFFO2, IFT140, IFT38, IFT52, IGBP1, IGF1R, IGF2BP2, IKBKG, IL18, IL32, ILF2, ILF3, ILK, IMMT, IMPDH2, INHBA, INTS1, INTS12, INTS2, INTS7, INTS9, IP6K2, IPO4, IQGAP1, IRF1, IRF2BP2, ITCH, ITGA2, ITGA3, ITGA6, ITGAV, ITGB1, ITM2A, JUN, JUP, KCTD10, KDM5B, KHDRBS1, KHSRP, KIF11, KIF1A, KIF22, KIF23, KIF24, KLF10, KLHL11, KLHL18, KLHL21, KLHL23, KLHL25, KNL1, KNTC1, KPNA2, KPNA6, KRAS, KRI1, KRT17, KRT18, KRT75, KRT8, KRT80, KRT86, LAMA1, LAMB2, LAMB3, LAMC2, LANCL1, LAS1L, LDHB, LMF2, LMNA, LMNB1, LOXL4, LPCAT3, LRRC42, LRRC49, LRRC58, LSM14B, LSS, LTBP4, LTN1, LTV1, MACROH2A1, MAGEA1, MAGEA4, MAGEA8, MAGED1, MAGED2, MAGOH, MAP2K2, MAP3K14, MAP3K6, MAP4, MAPK10, MAPK3, MARF1, MAT2B, MATR3, MCCC2, MCL1, MCM7, MDN1, ME1, MED12, MED16, MED17, MEMO1, METTL13, METTL5, METTL9, MFN1, MFN2, MIB1, MINDY2, MIOS, MIS18BP1, MLH1, MMS19, MOGS, MOV10, MPHOSPH10, MRPL19, MRPL2, MRPS22, MRPS9, MSH5, MSH6, MSN, MTHFD1, MTR, MTX1, MXD3, MYL6, MYO19, MYO1B, MYO1C, MYO1D, MYO6, N4BP1, N4BP2, NAA50, NAB2, NADSYN1, NAE1, NANS, NAP1L2, NAT9, NAXE, NBEAL2, NBR1, NCAPD2, NCOA4, NCS1, NCSTN, NDUFA9, NDUFB6, NEK2, NEURL3, NF1, NF2, NFKB2, NFRKB, NFYC, NGDN, NGFR, NHLRC2, NINJ1, NLE1, NME3, NOL10, NOL6, NOMO3, NONO, NOP56, NOS3, NPC1, NPM1, NR2F6, NR3C1, NSDHL, NSFL1C, NSMCE2, NSUN6, NTM, NTMT1, NUCLEOLIN, NUDT21, NUF2, NUP107, NUP155, NUP160, NUP188, NUP205, NUP214, NUP37, NUP85, NUP93, NUS1, OAS3, OAT, OCIAD1, ODF2, OFD1, ORC4, OS9, OSBPL10, OSER1, OSMR, OTUB1, OTUD6B, P4HA2, PABPC4L, PAFAH2, PAICS, PAM, PAPSS2, PARP12, PARP14, PARP9, PBK, PCDHB11, PCM1, PDCD10, PDCD6IP, PDIA6, PDLIM5, PDXK, PEDS1, PEG3, PEX16, PEX19, PEX5, PFDN6, PFKFB2, PFKFB4, PFKL, PFN1, PGD, PHAF1, PHGDH, PIAS2, PIAS4, PIBF1, PICK1, PIEZO1, PIGU, PIK3C2A, PIK3C3, PIK3R4, PIM3, PITPNA, PITPNB, PKM, PKMYT1, PLA2G15, PLCG1, PLEC, PLEK2, PLEKHG4B, PLEKHH1, PLEKHM1, PLIN2, PLK4, PLOD2, PLRG1, PLXNA1, PLXNB2, PNMA1, PNP, POGLUT3, POLD1, POLD2, POLDIP2, POLE2, POLG, POLR1A, POLR1C, POLR2A, POLR2B, POLR2E, POLR2F, POLR2G, POLR2L, PPAT, PPFIBP1, PPIA, PPIB, PPM1D, PPP1R13L, PPP1R7, PPP2R1A, PPP2R1B, PPP3R1, PREB, PRKAA1, PRKAB2, PRKACB, PRKAR1A, PRKDC, PRMT5, PRPF8, PRPS1, PRR11, PSMA1, PSMA2, PSMA3, PSMA6, PSMB10, PSMB8, PSMC3, PSMC5, PSMD1, PSMD14, PSMD7, PSME4, PTBP3, PTDSS1, PTER, PTK7, PTPN21, PTPN23, PTPRE, PYGB, PYGL, QKI, RAB1A, RAB22A, RAB3B, RAB3GAP2, RAB5B, RAB7A, RABGGTB, RAC1, RACK1, RAD18, RAE1, RAN, RANBP2, RARS1, RBBP4, RBM19, RBMS1, RBMS2, RBP1, RCC1L, REXO2, RFC3, RGPD5, RGS16, RHEB, RHPN1, RICTOR, RIF1, RIN1, RIN2, RINT1, RIOK3, RMP64, RNASEH2A, RNF167, RPE, RPL10, RPL10A, RPL11, RPL13, RPL13A, RPL15, RPL17, RPL18, RPL18A, RPL21, RPL22, RPL22L1, RPL23, RPL23A, RPL24, RPL26L1, RPL27, RPL27A, RPL28, RPL3, RPL30, RPL31, RPL32, RPL34, RPL35A, RPL36, RPL36A, RPL37, RPL38, RPL4, RPL5, RPL6, RPL7, RPL7A, RPL7L1, RPLP0, RPN1, RPN2, RPS10, RPS11, RPS13, RPS15, RPS15A, RPS16, RPS17, RPS19, RPS2, RPS20, RPS21, RPS23, RPS25, RPS27A, RPS3, RPS3A, RPS4X, RPS6KB2, RPS7, RPS8, RPS9, RRAGA, RRM1, RRM2, RRM2B, RRP1, RRP12, RTCB, RUFY1, RUNX1, S100A6, SAAL1, SACK1D, SACK1G, SACK1H, SACS, SAE1, SARAF, SCAF11, SCAMP1, SCARA3, SCD, SCFD1, SCP2, SCRIB, SDHA, SEC11A, SEC14L1, SEC23B, SEC23IP, SEC61A1, SEH1L, SEMA4C, SENP1, SERPINE1, SET, SETX, SF3A1, SFN, SFXN1, SGCB, SGK1, SGTB, SH3BP5, SHMT2, SIK1, SIK2, SIPA1L1, SIRPA, SKIC2, SKIC3, SLC12A2, SLC12A4, SLC12A7, SLC16A3, SLC1A5, SLC20A1, SLC20A2, SLC25A3, SLC26A6, SLC2A3, SLC33A1, SLC35F5, SLC38A2, SLC39A6, SLC3A2, SLC43A1, SLC4A7, SLC5A3, SLC6A6, SLFN5, SLX9, SMAD5, SMC1A, SMCHD1, SMG7, SMG8, SMURF1, SNAP23, SND1, SNF8, SNRNP200, SNX18, SNX8, SNX9, SOAT1, SP100, SP140L, SPG11, SPRED1, SPRTN, SPTLC1, SQSTM1, SREBF1, SRGAP2, SRPRB, SSC4D, SSR3, STAM, STAT3, STAT6, STAU2, STIL, STIP1, STK11IP, STK17A, STK36, STK38L, STMN1, STT3B, STX12, STX1B, SULT1A1, SUV39H1, SYNPO, SYPL1, SZT2, TACC1, TARDBP, TARS1, TASOR2, TBCD, TBK1, TBL3, TCP1, TECR, TENM2, TENT5C, TFIP11, TGFBI, THADA, THG1L, THOC3, TIFA, TIGAR, TIMP1, TJP1, TJP2, TK1, TKT, TMEM51, TMEM65, TMEM87A, TMX1, TNS3, TOMM7, TOPORS, TOR1AIP1, TP53RK, TPD52L2, TPI1, TPM1, TRAF1, TRAF2, TRIM22, TRIM25, TRIM47, TRIO, TRNAU1AP, TRPC4AP, TRRAP, TSC2, TSN, TSPAN10, TSPAN6, TSTD2, TTC27, TTC9C, TTF1, TTF2, TTI1, TUBB, TUBB4A, TUBGCP3, TXNIP, TXNRD2, TYMS, TYW2, UBA1, UBE2L3, UBE2N, UBE2T, UBE2Z, UBE4B, UBLCP1, UBQLN1, UBR1, UBR2, UBTF, UBXN2A, UBXN2B, UBXN6, UHRF1, UMPS, UNC13D, UNC93B1, UQCRQ, URB1, USP13, USP14, USP22, USP24, USP25, USP47, USP48, USP9X, UTP11, UTP14A, UTP18, UTP20, UTP6, UXT, VAMP2, VAMP7, VARS1, VCP, VCPIP1, VMP1, VPS18, VPS33A, VRK2, WARS1, WASHC5, WBP1L, WDR18, WDR35, WDR36, WDR43, WDR45, WDR47, WDR6, WDR75, WDR81, WIPI2, WLS, WWP1, XAB2, XPO5, XRCC5, XRN2, YME1L1, YWHAB, YWHAE, YWHAG, YWHAQ, YWHAZ, ZER1, ZFAND2A, ZFYVE16, ZFYVE26, ZKSCAN1, ZMPSTE24, ZNF165, ZNF281, ZNF451, ZNFX1, ZNHIT6, ZWINT

Column: 135740_0_supp_70428_p3qpd5.xlsx-Table_S4-Unnamed_22
Caption: Fig. S3
Genes (1320): AAAS, AARS1, AATF, ABCC1, ABCC4, ABCD4, ABCE1, ABCF2, ABHD14A, ABHD2, ACACA, ACLY, ACO1, ACOT1, ACSL1, ACSL3, ACSL4, ACSS2, ACTG1, ACTR10, ACTR2, ACTR3, ADA, ADAM19, ADAM9, ADAMTS16, ADAMTS6, ADCY3, ADH5, ADSL, AEN, AFF4, AFG2B, AGL, AGO1, AGO2, AGPS, AHCY, AHCYL1, AHNAK, AIMP2, AKR1A1, ALDH16A1, ALDH18A1, ALDH1B1, ALDOA, ALDOC, ALG1, ALG3, ALMS1, ALOXE3, AMDHD2, AMOTL1, AMOTL2, AMPD2, ANAPC1, ANKFY1, ANKLE2, ANKRD1, ANO10, ANO6, ANP32E, ANXA1, ANXA2, ANXA6, AP1G2, AP3M2, AP4B1, AP5Z1, APEX2, APOL2, APOL6, APPBP2, ARAP3, ARC, ARFGAP1, ARFGAP3, ARMCX5, ARPC3, ARRB2, ASCC3, ASL, ASNS, ASS1, ATAD1, ATAD2, ATF4, ATG101, ATG7, ATM, ATP1A1, ATP1B3, ATP2B1, ATP2C1, ATP5F1C, ATP5PB, ATP6V0A2, ATP6V0D1, ATP6V1A, ATR, ATXN3, AUP1, AURKB, AZIN1, BAG2, BAG3, BBS2, BET1L, BEX4, BFAR, BHLHE40, BIRC2, BLM, BLOC1S2, BLTP2, BLVRA, BLZF1, BMPR2, BMS1, BRAP, BRAT1, BRCA1, BRCC3, BRF2, BRIP1, BROX, BSG, BTBD1, BTG3, BTN2A2, BUB1, BYSL, C18orf21, CACYBP, CALCOCO2, CAPN1, CAPN2, CAPN5, CASKIN2, CASP3, CASP4, CBX2, CCAR2, CCDC138, CCDC14, CCDC50, CCIN, CCNB2, CCND1, CCNG2, CCT2, CCT3, CCT4, CCT5, CCT6A, CCT7, CCT8, CCZ1, CD2BP2, CD44, CD46, CD63, CDC16, CDC20, CDC25C, CDC27, CDC42BPG, CDC42SE1, CDC45, CDC50A, CDC5L, CDC73, CDH2, CDK1, CDK10, CDK11A, CDK11B, CDK2, CDK6, CDK9, CDKN1A, CELF1, CENPA, CENPB, CENPI, CENPN, CEP164, CEP192, CEP295, CEP55, CEP85, CERCAM, CFAP20, CFAP36, CFL1, CHAC1, CHD4, CHEK1, CHMP4B, CHPF, CHRNA5, CIP2A, CLEC2B, CLIC4, CLK1, CLP1, CLSPN, CLTC, CMTR1, CNN2, CNOT10, CNOT11, CNP, CNTNAP1, COA7, COG1, COIL, COL1A1, COL6A2, COMMD4, COPA, COPB2, COPS3, COPS7A, CORO7, COX4I1, CPE, CPNE3, CPNE4, CREB3, CRIM1, CRTAP, CRY2, CSDE1, CSPG4, CTNNA1, CTNNB1, CTNND1, CTR9, CUEDC2, CUL3, CUL4A, CWC22, CYCS, CYFIP1, CYFIP2, CYP4F11, CYRIB, DAGLB, DALRD3, DAXX, DCAF1, DCAF13, DCAF16, DCAF7, DCAKD, DCBLD2, DCLRE1A, DCLRE1B, DCP1B, DCTN2, DCTN4, DCUN1D1, DCUN1D5, DDB1, DDB2, DDI2, DDR1, DDX10, DDX18, DDX20, DDX43, DDX47, DDX5, DDX50, DDX51, DDX52, DECR1, DEDD2, DGKD, DGUOK, DHDDS, DHRS2, DHRS4, DHX15, DHX30, DHX34, DHX36, DHX40, DHX9, DIABLO, DIS3, DLST, DNAAF10, DNAAF5, DNAJA1, DNAJB1, DNAJB2, DNAJB5, DNAJB6, DNMT1, DNTTIP2, DOCK6, DPH1, DPM1, DPP3, DPYSL2, DPYSL4, DRC11, DRC9, DRG1, DTL, DTX3L, DUS2, DUSP11, DUSP14, DUSP2, DVL2, DYNC1H1, DYNC2H1, E2F6, EAPP, EBNA1BP2, ECD, ECPAS, ECT2, EEF1A1, EEF2, EGLN3, EHD1, EHD4, EIF2A, EIF2B3, EIF2B4, EIF3C, EIF3D, EIF3E, EIF3F, EIF3H, EIF3I, EIF3L, EIF4A1, EIF4A2, EIF4A3, EIF5A, ELMO2, ELOC, ELP3, ELP6, EMC10, EMG1, ENC1, ENO1, ENSA, EP400, EPHA2, EPHX1, EPN1, EPS15, EPS15L1, ERCC1, ERGIC3, ESD, ESF1, ESM1, ESYT1, ETFA, ETS1, ETV4, EXT2, FADS1, FADS2, FAF1, FAF2, FAHD2A, FAM111A, FAM120A, FANCA, FANCG, FANCI, FAR2, FARSA, FASN, FBF1, FBN2, FBXL3, FBXO3, FBXO32, FBXW5, FDFT1, FEN1, FERRY3, FGD6, FHL2, FKBP1A, FLII, FLNA, FNBP1L, FRMD6, FRYL, FSCN1, FTL, FTSJ3, FUBP3, FUNDC2, G6PD, GALE, GAPDH, GAREM2, GBE1, GCN1, GDI1, GDI2, GEN1, GGA3, GGCX, GIPC1, GLE1, GLUD1, GLUL, GMPS, GNA12, GNAI2, GNAI3, GNAS, GNB2, GNL3, GNL3L, GOLGA7, GORASP1, GOT1, GPAT4, GPATCH4, GPHRB, GPN1, GPRC5C, GPS1, GPSM2, GPX8, GSDMD, GSN, GSTCD, GTF2H2C, GTF2H3, GTF2H4, GTF3C4, GTF3C5, H1-2, H1-4, H2AC14, H2AC6, H2AX, H2BC21, H4C1, HACL1, HADHB, HAGHL, HARS1, HAT1, HAUS5, HDAC6, HEBP1, HECTD3, HELZ, HENMT1, HERC1, HERC2, HERC4, HERC6, HGS, HIF1A, HIF1AN, HK1, HLA-A, HLA-E, HMCES, HMGCR, HMOX1, HNRNPA0, HNRNPA1, HNRNPC, HNRNPD, HNRNPF, HNRNPH1, HNRNPH2, HNRNPK, HNRNPU, HPRT1, HSD17B11, HSD17B7, HSP90AA1, HSP90B1, HSPA1A, HSPA1L, HSPA4, HSPA5, HSPA6, HSPA8, HSPH1, HTATSF1, ID1, ID2, IDH1, IER3, IFFO2, IFI44, IFNGR1, IFT140, IFT70A, IFT74, IGF1R, IGF2BP2, IKBKG, IL18, IL27RA, IL7R, ILF2, ILK, IMP3, IMPDH2, INTS11, INTS13, INTS2, INTS7, IP6K2, IPO8, IPO9, IQGAP3, IREB2, ITCH, ITGA2, ITGA3, ITGAV, ITGB1, ITM2B, IWS1, JAK1, KBTBD4, KCTD10, KCTD3, KCTD5, KDM5B, KDSR, KHSRP, KIAA1586, KIDINS220, KIF24, KIF2C, KIRREL1, KLF10, KLHL18, KLHL23, KLHL25, KNTC1, KPNA2, KPNA6, KRT17, KRT8, KRT80, L2HGDH, L3HYPDH, LAMA1, LAMB2, LAMB3, LAMC1, LAMC2, LAP3, LARP4, LASP1, LATS2, LBR, LDHA, LIMS2, LMF2, LMNB1, LMNB2, LPIN1, LRBA, LRRC14, LRRC42, LRRC49, LTV1, MACROH2A2, MAD2L1, MAD2L1BP, MAGEA1, MAGEA4, MAGEA6, MAGEA8, MAGED1, MAGED2, MAGED4, MAGOH, MAK16, MAN1A1, MAP2K1, MAP2K2, MAP2K3, MAP3K14, MAP3K6, MAPK1, MARF1, MAST4, MASTL, MATR3, MBOAT2, MCL1, MCM4, MCM7, MDH2, MDN1, ME1, MED6, MED8, MEMO1, METAP1, METTL13, METTL5, MFAP1, MFN1, MFN2, MGAT5, MIB1, MICA, MINDY3, MINPP1, MIS18BP1, MKRN1, MKRN2, MKS1, MLEC, MMP10, MMP16, MMP9, MMS19, MORC3, MORC4, MPHOSPH10, MPRIP, MPST, MRPL27, MRPL3, MRPL37, MRPS2, MRPS24, MRPS9, MSH6, MSN, MTHFD1, MTHFD2, MTMR8, MTO1, MTOR, MTREX, MYBBP1A, MYC, MYDGF, MYH10, MYH9, MYL6, MYLIP, MYO1B, MYO1D, N4BP1, N4BP2, NAA50, NAB2, NACA, NAE1, NASP, NAT9, NAXE, NBEAL2, NCAPD2, NCAPG2, NCAPH, NCF2, NCKAP1, NCOA4, NDUFA9, NDUFB10, NDUFB6, NEDD8, NEIL2, NEIL3, NEK2, NEU3, NF2, NFE2L2, NFKB1, NFKB2, NFKBIE, NGDN, NGFR, NHLRC2, NIBAN2, NIFK, NKRF, NLE1, NME7, NOB1, NOC2L, NOC4L, NOL10, NOL11, NOL8, NOLC1, NOMO3, NONO, NOP14, NOP2, NOP53, NOP56, NOP58, NOTUM, NOVA2, NPAT, NPLOC4, NPM1, NQO1, NR0B1, NRAS, NSFL1C, NSMCE2, NSUN5, NT5C, NT5DC2, NTMT1, NUCLEOLIN, NUDCD3, NUP107, NUP155, NUP160, NUP188, NUP205, NUP214, NUP85, NUP88, NUP93, NUP98, NUS1, NXF1, OAS3, OAT, OBSL1, OCIAD2, ODC1, ODF2, OFD1, OGA, OGFOD1, OLAH, OLFM2, OPTN, ORMDL3, OS9, OSBPL10, OSER1, OTUB1, P3H1, P4HA2, PABPC1, PABPC4, PABPC4L, PAICS, PAM, PARP14, PARP4, PARP9, PASK, PBK, PCBP2, PCM1, PCNA, PDCD11, PDCD6IP, PDIA3, PDP2, PES1, PEX1, PEX16, PEX19, PEX3, PFAS, PFDN5, PFKFB3, PFKM, PFN1, PGK1, PGM3, PGS1, PHB2, PHGDH, PHLPP1, PHYH, PIAS2, PIAS3, PIAS4, PIEZO1, PIGG, PIK3C2A, PIM3, PIP5K1C, PITPNA, PITPNB, PKM, PKMYT1, PKP2, PKP3, PLA2G15, PLAA, PLEK2, PLEKHA5, PLEKHB2, PLEKHG4, PLK2, PLOD2, PLOD3, PLRG1, PLSCR1, PLXNB2, PMPCA, PMPCB, PNMA1, PNPT1, PODXL2, POLA2, POLD1, POLD2, POLE, POLE2, POLI, POLR1B, POLR2A, POLR2B, POLR2F, POLR2G, POLR3A, POLR3B, POP7, PPA1, PPHLN1, PPIA, PPM1D, PPP1CA, PPP1CB, PPP1CC, PPP1R13L, PPP2R1A, PPP2R1B, PPP2R2A, PPP2R5D, PPP3CA, PPP3R1, PPP4R1, PPWD1, PRAME, PRDX1, PREB, PRIM1, PRKAA1, PRKAB1, PRKAB2, PRKACB, PRKAR1A, PRKDC, PRKRA, PRMT1, PRPF31, PRPF8, PRPS1, PRR11, PRRC2A, PSMA1, PSMA2, PSMA3, PSMA6, PSMA7, PSMB10, PSMB7, PSMB8, PSMC2, PSMC3, PSMC5, PSMC6, PSMD11, PSMD12, PSMD13, PSMD14, PSMD2, PSMD3, PSMD4, PSMD8, PSMD9, PSME4, PTBP3, PTER, PTK7, PTMA, PTOV1, PTPA, PTPN23, PTPRE, PTPRJ, PUF60, PXK, PYGB, PYGL, RAB11A, RAB14, RAB18, RAB35, RAB5C, RAB7A, RABGEF1, RABGGTB, RAC1, RACK1, RAD18, RAD23B, RAE1, RALY, RAN, RANBP2, RAPGEF6, RBBP7, RBIS, RBM19, RBM27, RBMS2, REXO4, RFC5, RGPD5, RHOB, RHOBTB3, RICTOR, RIN1, RIN2, RIOK2, RIOK3, RLIG1, RMP64, RNF213, RNF216, RNH1, RNPEPL1, RPL10, RPL10A, RPL11, RPL13, RPL13A, RPL15, RPL17, RPL18, RPL19, RPL21, RPL22, RPL22L1, RPL24, RPL26L1, RPL27A, RPL3, RPL30, RPL31, RPL32, RPL34, RPL35, RPL35A, RPL36, RPL36A, RPL37A, RPL4, RPL5, RPL6, RPL7, RPL7A, RPL7L1, RPL9, RPLP0, RPN1, RPN2, RPS10, RPS11, RPS13, RPS14, RPS15, RPS15A, RPS16, RPS17, RPS19, RPS2, RPS20, RPS23, RPS24, RPS25, RPS27, RPS27A, RPS3, RPS3A, RPS4X, RPS6, RPS6KA1, RPS7, RPS8, RPS9, RPSA, RRAGA, RRM1, RRM2, RRM2B, RRP1, RRP12, RRP1B, RRP8, RRP9, RRS1, RSL1D1, RTCB, RTKN2, RTRAF, RUNX1, S100A6, SAAL1, SAE1, SAMHD1, SARAF, SART1, SCAF1, SCAF11, SCAF8, SCARA3, SCD, SDHA, SEC11A, SEC23B, SEC23IP, SEC61A1, SEL1L, SEL1L3, SELENON, SEMA4C, SENP3, SERPINE1, SERPINH1, SET, SETX, SF1, SF3B6, SFN, SGCB, SGK1, SH3BP5, SHC1, SHCBP1, SHMT2, SIK2, SKA2, SKIC3, SLC12A2, SLC12A7, SLC16A1, SLC1A5, SLC20A1, SLC25A25, SLC25A3, SLC25A5, SLC25A6, SLC2A3, SLC30A1, SLC39A6, SLC3A2, SLC7A11, SLFN14, SLFN5, SLU7, SMAD5, SMARCAD1, SMARCE1, SMC3, SMC4, SMCHD1, SMG7, SMG8, SMU1, SNAP23, SNRNP200, SNRPB2, SNX18, SNX5, SNX8, SNX9, SOAT1, SP100, SP140L, SPAG5, SPART, SPC25, SPG11, SPG21, SPRTN, SPTLC1, SQSTM1, SRC, SRCAP, SREBF1, SRP14, SRPRB, SSR4, SSX2IP, STAM2, STAT1, STAT2, STAU2, STEAP3, STIL, STIP1, STMN1, STT3A, STT3B, STXBP3, SUB1, SUMF2, SUMO1, SUMO2, SUMO3, SUN1, SUPT16H, SUV39H1, SYNPO, SZT2, TACC1, TAF1C, TAF5L, TAGLN2, TARDBP, TARS1, TATDN1, TBC1D17, TBC1D24, TBCD, TBK1, TBX2, TCAF1, TECR, TENM2, TENT4B, TENT5A, TENT5C, TGDS, TGFB2, TGFBI, TGFBRAP1, THOC1, TIMP1, TK1, TKT, TLE3, TLE5, TLE6, TMED10, TMEM200C, TMEM230, TMEM59, TMEM64, TMEM65, TMEM70, TMPO, TMSB4X, TNFAIP1, TNFAIP3, TNKS, TOLLIP, TOM1L2, TOP2A, TPD52L2, TPM1, TPM2, TRABD, TRAF1, TRAF2, TRAF3, TRIM22, TRIM23, TRIM28, TRIM32, TRIM47, TRIM5, TRIML2, TRO, TRPC4AP, TRRAP, TSN, TSPAN6, TSPYL5, TSTD2, TTC17, TTC27, TTC8, TTF1, TTF2, TUBB, TUBB2B, TUBB4A, TUBB6, TUBGCP3, TUFM, TUFT1, TWSG1, TXNDC9, TXNL1, TXNRD1, TXNRD2, TYW2, TYW3, U2SURP, UAP1, UBA1, UBA52, UBC, UBE2H, UBE2L3, UBE2L6, UBE2M, UBE2T, UBE3A, UBE4B, UBL7, UBR2, UBR5, UBTF, UBXN2A, UBXN6, UBXN7, UCHL5, UHMK1, UHRF1, UIMC1, UMPS, UNC93B1, UQCRQ, URB1, URB2, USP14, USP15, USP22, USP24, USP25, USP47, UTP14A, UTP18, UTP25, UTP3, UTP4, UTP6, VANGL2, VARS1, VASN, VCL, VCP, VCPIP1, VDAC2, VDR, VGLL2, VIM, VMA12, VPS16, VPS18, VPS33A, VPS37A, VPS37B, VPS50, VRK2, WBP1L, WDR11, WDR18, WDR33, WDR46, WDR47, WDR82, WLS, WRAP73, WRN, WRNIP1, XAB2, XAGE1A, XPNPEP1, XPO1, XPO5, XRCC5, XRCC6, XRN2, YARS2, YBX1, YES1, YIF1A, YIPF3, YTHDF1, YWHAB, YWHAE, YWHAG, YWHAQ, YWHAZ, ZC3H11A, ZC3H14, ZC3H7A, ZFAND2A, ZFP36L1, ZFYVE16, ZFYVE9, ZKSCAN1, ZMPSTE24, ZMYM3, ZNF106, ZNF451, ZNF460, ZNFX1, ZNHIT6, ZSWIM8, ZSWIM9, ZWINT

Column: 135740_0_supp_70428_p3qpd5.xlsx-Table_S5-Unnamed_26
Caption: Fig. S3
Genes (125): AHNAK, ALAS1, AP1AR, AP3S2, ARAP3, ARC, ARHGEF40, ARL6IP1, ATF4, BAMBI, BRAT1, BSG, CCT4, CD44, CDK1, CTNNB1, CTPS1, CTSB, DCP1B, DDIT4, DDX17, DDX20, DHFR, DKC1, DTX3L, EGLN3, EIF2S3, EIF3E, EIF4A1, ELP2, ENO1, EP400, ESF1, FLII, FTSJ3, GABRB3, GLE1, GLT8D1, GNAS, H1-4, HMGCR, HNRNPD, HSPA1A, HSPA6, IL32, ILF2, IMPDH2, KHDRBS1, KPNA6, LAMB3, LMNB1, MAGED1, MCL1, MED12, METTL13, MPHOSPH10, MTX1, NBEAL2, NEK2, NGDN, NGFR, NPM1, OAS3, OTUD6B, PDXK, PKM, POLD1, POLR2F, POLR2L, PPFIBP1, PPIA, PRKDC, RAB7A, RGS16, RIN1, RPL13A, RPL18, RPL18A, RPL21, RPL24, RPL27A, RPL28, RPL3, RPL30, RPL35A, RPL7A, RPS11, RPS13, RPS19, RPS2, RPS3, RPS3A, RPS7, RPS8, RRM1, SCP2, SETX, SGK1, SHMT2, SLC12A7, SLC20A1, SLC20A2, SLX9, SMG7, SPRTN, SREBF1, THG1L, TIMP1, TKT, TRIM22, TRRAP, TTF2, TYW2, UBA1, UBE2T, USP24, UTP14A, UXT, VPS18, WDR6, WIPI2, XRN2, ZFAND2A, ZFYVE16, ZNFX1

Column: 135740_0_supp_70428_p3qpd5.xlsx-Table_S6-Unnamed_26
Caption: Fig. S3
Genes (199): ACLY, ACSL3, AFF4, AHNAK, ALDOA, ALOXE3, AMOTL1, ANKFY1, ANP32E, ARAP3, ARC, ASNS, ATF4, AZIN1, BAG3, BLM, BLVRA, BMPR2, BMS1, BRAP, BRCA1, BRF2, BYSL, CCDC50, CCT3, CDC50A, CDK11A, CDK11B, CDK9, CHD4, CLSPN, COG1, COIL, COPA, COPS3, CYFIP1, DCAF13, DDX51, DDX52, DLST, DNAAF10, DNAJB6, DNTTIP2, DTX3L, EGLN3, EIF3I, ENO1, EPS15L1, ESF1, FAM111A, FDFT1, FEN1, FGD6, FHL2, FRYL, FSCN1, FTSJ3, FUBP3, GDI1, GNAI2, GNAI3, GNL3, GOT1, GPX8, H1-4, H2AC14, H2AC6, H2BC21, HERC2, HMOX1, HNRNPU, HSD17B7, HSPA1A, HSPA1L, HSPA4, HSPA6, HSPA8, HSPH1, IER3, IWS1, KIRREL1, KPNA2, KRT8, MCL1, MCM7, MEMO1, MFAP1, MIB1, MKRN2, MORC3, MPHOSPH10, MTHFD1, MTMR8, MYC, MYH9, MYL6, NEU3, NFKB1, NFKB2, NIFK, NOB1, NOC2L, NOC4L, NOL10, NOL8, NOP14, NOP53, NOP58, NOVA2, NPM1, NSFL1C, NSMCE2, NSUN5, NUCLEOLIN, NUP107, NUP85, OS9, PBK, PCBP1, PCBP2, PCNA, PDCD6IP, PIAS4, PIM3, PKP2, PLAA, PLK2, PLOD2, PNPT1, POLD2, POLR2A, PPIA, PSMD14, PSMD2, PYGL, RAB18, RBIS, RBM19, RIOK3, RPL10A, RPL13A, RPL17, RPL26L1, RPL32, RPL35A, RPL5, RPL6, RPL7A, RPN2, RPS11, RPS13, RPS15A, RPS17, RPS19, RPS2, RPS24, RPS3, RPS3A, RPS4X, RPS6, RPS7, RRP1, RTCB, SART1, SEC11A, SFN, SGK1, SLC25A5, SLC2A3, SLC39A6, SLC7A11, SLFN5, SLU7, SMARCAD1, SMG7, TATDN1, TENT5C, TGDS, TRIM22, TRPC4AP, TTF2, UHRF1, UIMC1, UTP14A, UTP18, UTP3, VCP, WDR11, YTHDF1, YWHAB, YWHAQ, YWHAZ, ZC3H11A, ZC3H14, ZFAND2A, ZFYVE9, ZMPSTE24, ZNF451, ZWINT

Column: 135740_0_supp_70428_p3qpd5.xlsx-Table_S7-Table_S7_Overlap_in_protein_ubiquitination_induced_by_doxorubicin_treatment_this_study_DNA_damage_stress_Elia_et_al_and_ER-stress_Higgins_et_al
Caption: Fig. S3
Genes (66): ABHD2, AHNAK, AKAP12, ASNS, CACYBP, CAV1, CCT4, CDK1, CLINT1, EPS15, ERGIC3, FAF1, FANCD2, FANCI, FASN, GNAS, HGS, HNRNPL, HSP90AA1, HSPA1A, HSPA4, HSPA8, IMPDH2, ITCH, ITGA3, ITGB1, KIF23, KRT8, LAMA1, LMNA, LRRC59, MACROH2A1, NSFL1C, NUP205, NUP37, PLEC, POLR2A, PPIA, PRKDC, PSMA1, PSMC3, PTPN23, RAB7A, RAC1, RAD18, RPL34, RPS2, RPS20, RPS3, RPS3A, SLC12A2, SLC1A5, SLC35B2, SLC38A2, SLC4A7, SMC1A, SOAT1, SPTLC1, STAM, TARS1, TCP1, TYMS, UBE2N, UHRF1, VAMP7, VCP

Column: 135740_0_supp_70428_p3qpd5.xlsx-Table_S7-Unnamed_1
Caption: Fig. S3
Genes (39): ABHD2, ASNS, DRG1, EPS15, ERGIC3, FANCI, FASN, GET3, HGS, HSPA4, HSPA8, IMPDH2, ITCH, ITGA3, LAMA1, MFN2, NSFL1C, NUP37, POLR2A, PRKDC, PTPN23, RAB7A, RAC1, RAD18, RPL34, RPS3A, SLC12A2, SLC4A7, SMC1A, SOAT1, SPTLC1, STAM, TARS1, TCP1, TYMS, UHRF1, VAMP7, VCP, XRCC5

Column: 135740_0_supp_70428_p3qpd5.xlsx-Table_S7-Unnamed_2
Caption: Fig. S3
Genes (40): AHNAK, AKAP12, ASNS, CACYBP, CAV1, CCT4, CDK1, CLINT1, DRG1, FAF1, FANCD2, GET3, GNAS, HGS, HNRNPL, HSP90AA1, HSPA1A, ITGB1, KIF23, KRT8, LMNA, LRRC59, MACROH2A1, MFN2, NUP205, PLEC, PPIA, PSMA1, PSMC3, RPS2, RPS20, RPS3, SLC12A2, SLC1A5, SLC35B2, SLC38A2, UBE2N, UHRF1, VCP, XRCC5

Column: 135740_0_supp_70428_p3qpd5.xlsx-Table_S7-Unnamed_4
Caption: Fig. S3
Genes (568): AASDHPPT, AATF, ABCB1, ABCC1, ABCC3, ABCD4, ABCE1, ABCF2, ACACA, ACSL3, ADAM17, AGO1, AKR7A2, ALCAM, ALDH2, ANKFY1, ANKIB1, ANKLE2, ANKRD52, ANP32E, ANXA6, AP1AR, AP2B1, AP2M1, APH1B, APLP2, APPBP2, ARC, ARL6IP1, ARPC1B, ARPC2, ASPSCR1, ATP13A3, ATP1A1, ATP1B1, ATP6V0A2, ATP6V0D1, ATP9A, AUP1, AZIN1, B4GALNT1, BAG1, BAG2, BAG6, BAMBI, BCAS2, BCAT2, BET1L, BHLHE40, BIRC2, BIRC6, BRCC3, BSG, BTBD1, BTF3, CALCOCO2, CAPRIN1, CAPZA1, CBX1, CCDC50, CCT3, CCT5, CCT6A, CCT8, CD274, CD83, CDC20, CDC25A, CDC34, CDK11A, CDK11B, CEBPZ, CEP78, CERS6, CFL1, CHD4, CHMP4B, CLCC1, CLPTM1L, CLTC, CMAS, CNN3, CNOT8, COL1A1, COL6A1, COMMD4, COPA, COX4I1, COX7A2, CPE, CSTF1, CSTPP1, CTNNA1, CTNNB1, CTNND1, CTSB, CUL4A, DAZAP2, DCAF5, DCAF8, DCAF8L1, DCTN2, DDB2, DDX39B, DGKA, DKC1, DNAJA1, DNAJB2, DNAJB9, DNTTIP2, DRG1, DUSP14, DYNLT1, EBNA1BP2, ECPAS, EEF1D, EGLN3, EIF2B3, EIF3A, EIF3B, EIF3H, ELOC, ELOVL5, EMC8, ENC1, ENO1, EPG5, ERMP1, ESF1, EXT2, F2R, FADS3, FAM199X, FAM234A, FAS, FBXO32, FERRY3, FHL2, FLII, FLNA, FLNC, FTSJ3, FUBP1, FUBP3, FUNDC2, G6PD, GABARAP, GABRB3, GANAB, GAPVD1, GDAP2, GET3, GGA1, GGA3, GLE1, GLRB, GLT8D1, GM2A, GNG12, GNL3, GNPDA1, GORASP1, GPAT4, GPI, GPRC5C, GPX8, GRIK2, GTF3C4, H1-4, H2AX, HACL1, HEBP1, HELZ2, HIF1AN, HLA-A, HLA-B, HLTF, HMGB1, HMGCR, HMOX1, HNRNPD, HNRNPDL, HNRNPK, HSF2BP, HSP90AB1, HSP90B1, HSPH1, HUWE1, ID1, IGF2BP2, IKBKG, IL18, IL32, ILF3, IMMT, INTS7, IQGAP1, IRF1, IRF2BP2, IST1, ITGA6, ITGAV, ITM2A, JUP, KCTD10, KHDRBS1, KHSRP, KIF1A, KIF22, KLF10, KLHL23, KNTC1, KRAS, KRI1, KRT17, KRT80, LAS1L, LMF2, LMNB1, LPCAT3, LRRC42, LSS, LTBP4, LTV1, MAGEA4, MAGEA8, MAGED1, MAGED2, MAGOH, MAP2K2, MAP2K3, MAP4, MAPK10, MARF1, MAT2B, MATR3, MED16, MFN2, MIB1, MINDY2, MIOS, MIS18BP1, MOGS, MPHOSPH10, MSH6, MSN, MTHFD1, MXD3, MYL6, MYO1C, MYO1D, N4BP1, N4BP2, NAA50, NADSYN1, NAE1, NAP1L2, NAT9, NAXE, NBEAL2, NCOA4, NDC80, NDUFB6, NF2, NFKB2, NFRKB, NGDN, NINJ1, NME3, NOL10, NOMO3, NONO, NOP56, NPC1, NPEPPS, NPM1, NSDHL, NSMCE2, NUCLEOLIN, NUF2, NUP107, NUP160, NUP188, NUS1, ODF2, ORC4, OS9, OSBPL10, OSMR, OSTC, OTUB1, OTUD5, OTUD6B, P4HA2, PABPC4L, PAFAH2, PAM, PARP9, PBK, PCBP2, PCDHB11, PCM1, PDCD10, PDIA6, PDLIM5, PEDS1, PEG3, PEX19, PFDN6, PFKFB2, PFKFB4, PFN1, PGD, PHAF1, PIAS2, PIBF1, PICK1, PIEZO1, PIGU, PIK3C2A, PIM3, PITPNB, PKM, PKP2, PLIN2, PLK2, PLRG1, PLXNA1, PLXNB2, PNMA1, PNP, POLDIP2, POLR1A, POLR2B, POLR2E, POLR2F, POLR2G, POLR2L, PPFIBP1, PPIB, PPID, PPP1R13L, PPP1R7, PPP2R1A, PPP3R1, PRKAA1, PRKAB2, PRKACB, PRKAR1A, PRMT5, PRR11, PSMA6, PSMC5, PSMD1, PSMD14, PSMD7, PTBP3, PTDSS1, PTK7, PTPN21, RAB1A, RAB22A, RAB3B, RAB3GAP2, RAB5B, RABGGTB, RACK1, RAN, RANBP2, RARS1, RBM19, REXO2, RFC3, RFC5, RGS16, RHEB, RHPN1, RIF1, RIN2, RIOK3, RMP64, RNASEH2A, RNF167, RNPEP, RPE, RPL10, RPL10A, RPL13, RPL13A, RPL15, RPL17, RPL18, RPL18A, RPL21, RPL22, RPL22L1, RPL23, RPL23A, RPL24, RPL26L1, RPL27, RPL27A, RPL28, RPL3, RPL30, RPL31, RPL32, RPL35A, RPL36, RPL36A, RPL37, RPL4, RPL5, RPL6, RPL7A, RPL7L1, RPN1, RPN2, RPS10, RPS11, RPS13, RPS15, RPS15A, RPS16, RPS17, RPS19, RPS23, RPS25, RPS27A, RPS4X, RPS8, RPS9, RRAGA, RRP1, RRP12, RUNX1, S100A6, SARAF, SCARA3, SCD, SCRIB, SEC14L1, SEC23B, SEC23IP, SEC61A1, SEH1L, SEMA4C, SERPINE1, SET, SF3A1, SFN, SGCB, SGK1, SH3BP5, SIRPA, SKIC3, SLC12A4, SLC12A7, SLC16A3, SLC20A1, SLC20A2, SLC26A6, SLC2A3, SLC33A1, SLC35F5, SLC39A6, SLC43A1, SLC5A3, SLC6A6, SLFN5, SLX9, SMG7, SNAP23, SNF8, SNRNP200, SNX18, SNX9, SPG11, SPRED1, SPRTN, SRPRB, SSC4D, STAT3, STIP1, STK17A, STMN1, STT3B, STX12, STX1B, SUV39H1, SYNPO, SYPL1, TARDBP, TASOR2, TECR, TENM2, TENT5C, TGFB2, TIGAR, TJP1, TJP2, TMEM230, TMEM51, TMEM87A, TMX1, TOMM7, TOPORS, TOR1AIP1, TPD52L2, TPI1, TPM1, TRAF2, TRIM22, TRIM47, TRPC4AP, TRRAP, TSN, TSPAN10, TSPAN6, TTF1, TTYH3, UBA1, UBE2L3, UBE2T, UBE4B, UBLCP1, UBQLN1, UBTF, UBXN2A, UBXN4, UMPS, UQCRQ, USP13, USP14, USP24, USP25, USP47, UTP11, UTP14A, UTP18, UTP20, UTP6, UXT, VAMP2, VMP1, VPS18, VPS33A, WARS1, WBP1L, WDR35, WDR47, WLS, WWP1, XAB2, XPO5, XRCC5, YME1L1, YWHAB, YWHAE, YWHAG, YWHAQ, YWHAZ, ZFYVE16, ZKSCAN1, ZMPSTE24, ZNF165, ZNF451, ZWINT

Column: 135740_0_supp_70428_p3qpd5.xlsx-Table_S7-Unnamed_5
Caption: Fig. S3
Genes (124): ACLY, ACTN4, AGER, ANGEL1, ASPM, ATP13A1, ATP6V0A1, ATXN3, BCCIP, C4BPB, CAD, CARD10, CCT2, CDC42SE1, CDKN1B, CMIP, CMPK1, CREB3L2, CSE1L, DDB1, DRG1, EEF1A1, EGFLAM, EIF3I, EIF4G1, ELAC2, ELP1, ELP2, EMC3, ERGIC2, EXOSC9, FADS1, FAR1, GFPT1, GID8, GINS3, GTF2IRD1, H2AC20, HEATR5A, HERC4, HNRNPU, HPD, HPRT1, HPS6, IGF1R, IMPDH1, INTS1, JMJD1C, KAT5, KDM1A, KLHL26, L1CAM, LIFR, LRP6, MAEA, MCM5, MCMBP, MDN1, MFN2, MGST1, MRTO4, NAA16, NECAB3, NEFH, NHERF1, NLN, NOAZFP, NUBP2, NUP133, NUP54, P3H4, PAGE1, PDCD5, PLEC, POLE, POLR1B, POLR1C, POMP, POR, PPP1CA, PRDX1, PRKAR1B, PRMT7, PSMA7, PSMC2, PSMC4, PSMD5, PURA, RBBP7, RFWD3, RLIM, RPS17, RPUSD1, RRM1, SLC19A1, SLC30A1, SLC30A6, SLC6A9, SNRPC, SPCS2, SRSF11, STRA6, SUN2, SVIL, TAF1C, TIMM29, TLK2, TM7SF3, TMEM259, TNFRSF10A, TRIM32, TSPYL1, TUBGCP5, UBE2M, UBE4A, UBL4A, UBR4, USP33, VIM, WDR1, WDR41, XRCC5, YIF1B, ZC3H7A

Column: 135740_0_supp_70428_p3qpd5.xlsx-Table_S7-Unnamed_6
Caption: Fig. S3
Genes (91): ANKRD13A, ANXA2, ARL8B, ASXL1, CAVIN1, CDK9, CLDN3, CLDN7, COPS2, CPD, CPNE3, CPNE8, CSDE1, DRG1, EIF3D, EIF3E, EMC2, EZR, GFUS, GNA13, GOSR1, GPRC5A, GPS1, H1-2, HAT1, HIVEP1, HTATIP2, INSR, INTS9, ITGB4, LMAN1, LSR, MFN2, MGAT5, MORF4L1, MYSM1, NDC1, NDFIP1, NEDD8, NUP50, NUP98, PCNX3, PKM, PPM1B, PPP2R2A, PSAT1, PSMC6, PYCR3, RAD23A, RAD23B, RNF216, RPL11, RPL19, RPL9, RPLP0, SC5D, SCARB1, SCFD1, SF3B2, SLC1A3, SLC35A2, SLC6A17, SLC7A11, SLC7A5, SLCO4A1, SMARCC1, SNW1, SRSF3, SUMO3, SYAP1, TDP2, TM9SF3, TMEM165, TMUB1, TNPO2, TOM1L2, TRIM28, TUBA1B, TUBB, TUBB4B, TUBB8, TXNL1, UBASH3B, UBE2D3, UBE2O, UBXN7, UCK2, VANGL1, XRCC5, YIPF4, ZPR1
